Paper: PMC11086009
Source: Rummagene, which extracts columns of genes from supplementary tables. Genes are given as human symbols even where the study used another organism, and not in the table's order.

Column: KCBT_A_2350249_SM9686.xlsx-Table_S5-genes
Genes (1170): ABCA2, ABCA3, ABCC1, ABCC2, ABCC3, ABCD2, ABCF2, ACAA1, ACHE, ACLY, ACOX2, ACTA1, ACTB, ACTC1, ACTG1, ACTN1, ACTN2, ACTN3, ACTR2, ACTR3, ACVR1, ACVR2A, ADA, ADAM12, ADAM23, ADAMTS1, ADAMTS5, ADCY6, ADGRE1, ADGRG1, ADM, AEBP1, AHR, AIMP2, AKR1C2, AKR1C3, AKT1, ALDH18A1, ALDH1L1, ALDH6A1, AMFR, AMIGO2, ANKRD2, ANXA10, ANXA4, APBB2, APLP2, APOC3, APOD, APP, AQP9, AR, ARCN1, AREG, ARF1, ARF4, ARFGAP1, ARG1, ARHGAP4, ARL6IP1, ARPC2, ARTN, ASF1B, ATAD2, ATF5, ATP2A1, ATP5F1D, ATP5F1E, ATP5MF, ATP5MG, ATP6AP1, ATP6V0B, ATP6V0D1, ATP6V1B1, ATP6V1C1, ATP6V1D, ATP6V1E1, ATP6V1F, ATP6V1G1, ATP6V1H, ATP8B1, ATXN1, AVL9, AXIN1, AXIN2, AZGP1, B3GAT3, B4GALT2, BAIAP2, BAK1, BARD1, BASP1, BATF2, BCAR1, BCAR3, BCAT1, BCL2, BCL2L11, BCL2L13, BET1, BGN, BIN1, BIRC2, BIRC3, BLCAP, BMF, BMP1, BNIP3, BPGM, BRCA1, BRCA2, BST2, BTG3, BUB1B, BYSL, C1R, C1S, C5, CA2, CA6, CACNA1A, CACNA1F, CACNG1, CALB2, CALD1, CALM1, CALU, CAMK2B, CAP1, CAP2, CAPN3, CASP1, CASP2, CASP3, CASP4, CASP6, CASP8AP2, CASP9, CASQ1, CASQ2, CAT, CAV1, CAV2, CAV3, CAVIN1, CAVIN3, CBX5, CCDC28A, CCL19, CCL2, CCL7, CCN1, CCN2, CCNA2, CCNB2, CCND1, CCND2, CCNF, CCP110, CCR5, CCT6A, CD14, CD151, CD160, CD2, CD209, CD247, CD276, CD28, CD36, CD3D, CD3E, CD3G, CD40LG, CD44, CD59, CD7, CD74, CD79A, CD81, CD8A, CD8B, CD96, CDA, CDC25A, CDC34, CDC42EP4, CDC6, CDC7, CDCA8, CDH11, CDH13, CDH15, CDH2, CDH3, CDH4, CDH8, CDK1, CDK2, CDK5R1, CDK6, CDKAL1, CDKN1B, CDKN2A, CDKN2C, CDO1, CDSN, CEBPB, CENPF, CENPM, CEP250, CERCAM, CES1, CHAF1A, CHPF, CHPF2, CHPT1, CHRNA1, CHRNG, CHST2, CIDEA, CIT, CKAP4, CKM, CKMT2, CLCA2, CLCF1, CLDN5, CLDN8, CLGN, CLIC2, CLTB, CMTR1, CNIH2, CNTRL, COIL, COL12A1, COL16A1, COL17A1, COL1A1, COL1A2, COL3A1, COL5A1, COL5A2, COL5A3, COL6A1, COL6A2, COL6A3, COX4I1, COX6A2, COX7A1, COX7A2L, CPAP, CPB2, CPE, CPEB2, CPN1, CPT1A, CREG1, CRLF1, CROCC, CRTAM, CSF2, CSF3, CSK, CSNK1E, CSRP3, CTHRC1, CTSC, CTSE, CTSK, CTSL, CUL1, CX3CL1, CXCL11, CXCL3, CXCL8, CXCR3, CYB5B, CYB5R3, CYCS, CYP1A1, CYP27A1, DCAF11, DCK, DCLRE1B, DCPS, DDB2, DDX10, DDX25, DDX60, DEK, DEPDC1, DES, DGAT1, DGCR8, DGKG, DHCR7, DHRS3, DHRS7, DKK1, DLAT, DLC1, DLD, DLL1, DMC1, DNAJB4, DNM1L, DNMT1, DONSON, DPP4, DPYSL4, DRC1, DSC1, DTNA, DTX1, DUSP14, DUSP6, DUT, E2F1, E2F2, E2F8, ECM2, ECT2, EDIL3, EFEMP2, EFNA1, EFNA3, EGFR, EHHADH, EI24, EIF4A3, ELL2, EMP2, EMP3, ENDOD1, ENO3, ENPEP, EPHX2, EPSTI1, ERBB3, EREG, ESPL1, ETV4, EXO1, EXOSC4, EXT1, EXT2, EZH1, EZH2, F2R, F2RL1, F2RL2, F3, FABP3, FABP4, FADS2, FAH, FANCC, FAP, FAS, FASLG, FASTKD4, FBN1, FBXO34, FBXO5, FDX1, FEN1, FERMT2, FFAR2, FHL1, FHL2, FJX1, FKBP14, FKBP1A, FKBP2, FLNC, FLOT2, FN1, FOSL1, FOXC2, FRAT1, FSCN1, FSTL1, FSTL3, FTL, FURIN, FXYD1, FZD1, FZD2, FZD8, G0S2, G6PD, GABARAPL2, GABRA3, GADD45B, GAL, GALK1, GCH1, GCK, GCKR, GHRL, GINS1, GINS2, GINS3, GINS4, GJA1, GLIPR1, GLRX2, GLS, GMPPA, GMPS, GNAI1, GNB2, GNG11, GNMT, GOSR2, GP1BA, GPC1, GPD1, GPX2, GPX8, GREM1, GRINA, GRM8, GRPEL1, GSTA3, GSTM2, GSTO1, GTF2H1, H2AJ, H2AZ1, H2AZ2, HACL1, HAS1, HAS2, HBEGF, HDAC11, HDAC2, HDAC6, HDAC9, HDLBP, HELLS, HELZ2, HEYL, HIF1A, HK1, HK2, HLA-C, HMBS, HMGB2, HMGCS2, HMGN2, HMOX2, HNF4A, HOPX, HPN, HRAS, HRC, HRG, HSD17B2, HSD17B4, HSPA5, HSPB2, HTR7, HTRA1, HTRA2, ICOSLG, ID2, IDS, IER3, IFI27, IFI35, IFI44, IFIT1, IFIT2, IFIT3, IFITM3, IL12A, IL15, IL16, IL17RB, IL18, IL1A, IL1B, IL2, IL27RA, IL2RB, IL2RG, IL33R, IL6, IL7, ILF3, IMP4, ING3, INHA, INHBA, INHBB, INHBE, INPPL1, INSM1, IRF4, IRF7, IRS1, ISCA1, ISG15, ISL1, ISOC1, ITGA10, ITGA3, ITGA5, ITGA9, ITGAL, ITK, JAG1, JAG2, JAM3, JMJD6, JUP, KARS1, KCND1, KCNE2, KDELR3, KDM6B, KEL, KIF11, KIF15, KIF18B, KIF20A, KIF23, KIF2C, KIF4A, KIFC3, KLF1, KLF10, KLF7, KLK2, KLK3, KLK8, KNL1, KNTC1, KRT15, KRT17, KRT19, L1CAM, LAMA3, LAMA4, LAMB3, LAMP2, LAYN, LCK, LDB3, LDHA, LDHC, LFNG, LGALS1, LGALS3BP, LIF, LIG1, LIMA1, LIPE, LMNB1, LOXL2, LPAR6, LRPAP1, LRRC8C, LTB, LTBP1, LTBR, LUM, LY6E, LY75, LY96, LYN, MAF, MAFF, MAML1, MAN1A1, MAP2K3, MAP3K20, MAP4K1, MAP4K2, MAP6, MAPK12, MAPKAPK3, MAPT, MATN3, MB, MCM2, MCM3, MCM4, MCM5, MCM6, MCM7, MDH2, MDK, ME1, MEF2C, MEFV, MEIS1, MET, MFAP5, MGST1, MKI67, MLH1, MLLT11, MMP1, MMP10, MMP13, MMP14, MMP16, MMP2, MMP3, MMP7, MMP8, MMP9, MMS22L, MPZL1, MRPL15, MRPS12, MRPS15, MSC, MSH2, MSN, MSRB1, MSRB2, MSX1, MT1E, MT2A, MTCH2, MTF2, MTHFD2L, MVB12A, MVD, MVP, MX2, MXD1, MXD3, MXRA5, MYB, MYBBP1A, MYBL2, MYBPH, MYC, MYF6, MYH1, MYH10, MYH11, MYH2, MYH3, MYH4, MYH7, MYH8, MYH9, MYL11, MYL12A, MYL12B, MYL2, MYL3, MYL4, MYL9, MYO1C, MYOF, MYOG, MYOM1, MYOM2, MYOZ1, NABP1, NADSYN1, NAMPT, NASP, NBL1, NCAM1, NCK1, NCOA3, NCOA6, NCR1, NDUFAF4, NDUFB2, NDUFC2, NDUFS8, NDUFV2, NEFH, NEK2, NEXN, NFASC, NGF, NIP7, NKD1, NKX6-1, NLRP3, NMU, NNMT, NOCT, NOD1, NOD2, NOL3, NOP16, NOP2, NOS2, NOTCH1, NPHS1, NPTX2, NQO1, NQO2, NR3C2, NRAP, NRP1, NRXN2, NSD2, NTM, NUFIP1, NUSAP1, OASL, ODC1, OGFR, OLFM1, OLFML3, OLR1, ORM1, OSGIN1, OSM, P3H1, PAK3, PAM, PAN2, PANX1, PARP12, PARP14, PARVA, PAX6, PBK, PC, PCDH7, PCM1, PCNA, PCNT, PCOLCE, PCSK1N, PDAP1, PDCD1LG2, PDE6B, PDGFA, PDGFB, PDGFRB, PDK4, PDLIM1, PDLIM7, PDPN, PDS5B, PDZK1, PEG3, PERP, PES1, PFKP, PFN1, PFN2, PGAM1, PGF, PGLS, PGM3, PHKG1, PHLDA1, PHLDB1, PHYH, PIAS2, PIF1, PIGR, PIK3R3, PIM1, PINK1, PITPNB, PKP1, PLA2G2A, PLA2G4A, PLAAT3, PLAU, PLAUR, PLCB4, PLEC, PLK2, PLK3, PLK4, PLOD1, PLOD3, PLXNB1, PMAIP1, PMEPA1, PMM2, PMP22, PNO1, PNP, PNPT1, POLA1, POLA2, POLD1, POLD3, POLE, POLH, POLQ, POR, POSTN, PPA1, PPAN, PPARD, PPBP, PPIB, PPIF, PPM1D, PPP1CA, PPP1R8, PPP2R2C, PRC1, PRDX1, PRDX5, PRDX6, PREP, PRIM1, PRIM2, PRKCA, PRMT3, PRNP, PROC, PROCR, PRODH, PRPS2, PRSS23, PSEN2, PSIP1, PSMA2, PSMA3, PSMB5, PSMB8, PSMC2, PSMC3IP, PTEN, PTGER3, PTGFR, PTGR1, PTGS2, PTH1R, PTHLH, PTPA, PTPN14, PTPRD, PTPRE, PTRH2, PTS, PTTG1, PUS1, PXMP2, PYGB, PYGL, PYGM, QSOX1, RAB1A, RAB22A, RAB2A, RAB31, RABEPK, RACGAP1, RAD17, RAD51, RAD51AP1, RAD51C, RAD54L, RAF1, RAP1GAP, RAPGEF3, RARA, RARS1, RBBP7, RBCK1, RBL1, RBM14, RCE1, RDH11, REEP5, REEP6, RELA, RER1, RETN, RFC1, RFC3, RFC4, RFC5, RGS4, RHBDF2, RHOB, RHOD, RHOG, RIBC2, RIGI, RIPK2, RIT1, RNASEH2A, RNF19A, RNH1, ROS1, RPA1, RPA2, RPL36, RPS12, RRAD, RRM1, RRM2, RRP12, RRP9, RSAD2, S100A1, S100A10, SAMD9, SAP30, SASS6, SATB1, SC5D, SCAMP1, SCARB1, SCG2, SCG5, SCN1B, SCN9A, SCRN1, SCUBE1, SDC1, SDCCAG8, SDF2L1, SDHD, SEC14L2, SELENOS, SEMA3B, SERPINA5, SERPINC1, SERPINE1, SERPING1, SERPINH1, SFN, SGCA, SGCD, SGCE, SGCG, SGMS1, SGMS2, SH3BGR, SHC1, SHE, SHMT1, SIRPA, SIRT2, SIT1, SKP2, SLBP, SLC12A4, SLC19A2, SLC20A1, SLC25A19, SLC25A23, SLC25A28, SLC2A3, SLC31A2, SLC38A2, SLC3A2, SLC66A3, SLC7A11, SLC7A5, SLN, SLPI, SMAD2, SMARCC1, SMC1A, SMC2, SMC3, SMC4, SMOX, SMTN, SMURF1, SMURF2, SNAI2, SNX14, SNX9, SOCS1, SOCS3, SORBS1, SOWAHC, SP110, SPAG5, SPARC, SPC25, SPDEF, SPEG, SPHK1, SPHK2, SPOCK1, SPP1, SPR, SPRY4, SQLE, SQOR, SRI, SRM, SRPX, SRSF10, SRXN1, SSPN, SSR3, ST3GAL4, ST3GAL5, STAG1, STAG3, STARD3, STAT2, STC1, STIL, STIP1, STK25, STMN1, STX16, STX4, SUV39H1, SYCP1, SYNJ1, SYT12, TACC3, TAGLN, TALDO1, TAT, TBCD, TCAP, TCF19, TCF7, TCHH, TCP11, TDO2, TEAD4, TEKT2, TES, TEX15, TFDP2, TFF3, TFPI2, TG, TGFA, TGFB1, TGFB3, TGFBI, THBS1, THBS2, THBS3, THY1, TIAL1, TIMELESS, TIMM13, TIMM17A, TIMM8B, TIMM9, TIMP1, TIMP2, TIMP3, TIPIN, TJP3, TK1, TKTL1, TLR1, TM4SF1, TMED2, TMEM158, TMEM45A, TMPO, TMPRSS3, TMT1B, TNC, TNF, TNFAIP3, TNFAIP6, TNFRSF12A, TNFRSF1A, TNFSF9, TNNC1, TNNC2, TNNI1, TNNI2, TNNT1, TNNT2, TNNT3, TOMM22, TOP2A, TOPBP1, TP53, TPBG, TPD52, TPD52L1, TPM1, TPM2, TPST1, TPST2, TPX2, TRA2B, TRAF2, TRAIP, TRAT1, TRIB3, TRIM21, TRIM5, TROAP, TSC2, TSG101, TSKU, TSPAN7, TST, TTK, TUBA4A, TUBB2A, TXN, TXNRD1, TXNRD2, TYMS, UBC, UBE2L6, UBE2T, UBR7, UCP2, UFM1, UGP2, UNC5C, UNG, UPF3B, UPP1, UQCR10, USP1, VAMP4, VAMP8, VCAN, VCL, VDR, VEGFC, VIM, VIP, VTN, WARS1, WASL, WDR43, WDR74, WDR90, WEE1, WFS1, WNT1, WNT2, WNT5A, WNT6, WNT7A, XAF1, XCL1, XDH, XK, XPC, XPO7, YBX2, YIF1A, YKT6, YPEL1, YRDC, YWHAG, YWHAZ, ZAP70, ZNF277, ZNF365, ZNFX1, ZW10, ZWINT, ZYX
